Paper: PMC10959191
Gene lists read by software from the paper's tables and supplementary files (Rummagene). Names were converted to human gene symbols, whatever the organism studied; row order is not kept.

Column: iovs-65-3-25.nxml-Table_1-Gene; iovs-65-3-25_s005.xlsx-Sheet1-Unnamed_3
Genes (9): BRIP1, RAC1, SMARCA4, KAT6A, SMC1A, TUBA1A, BRCA2, NSF, KAT6B

Column: iovs-65-3-25.nxml-Table_2-Gene
Genes (8): SLC12A5, BRAT1, ANK3, THOC2, AFF4, KIF2A, RP1L1, SKI

Column: iovs-65-3-25_s002.xlsx-Sheet1-Gene; iovs-65-3-25_s002.xlsx-Sheet1-Gene_1
Genes (81): ZSWIM6, KAT6A, RP1L1, TUBA1A, GJA1, BRAT1, PPP2R5D, NAA10, SMARCA4, SKI, DHCR7, BCOR, HAX1, NRXN1, CCDC22, PAX2, THOC2, RARB, MAGEL2, TMEM138, MMACHC, PTPRQ, POLG, KMT2A, MECP2, ASXL1, GNPTAB, PDZD2, CNGB3, PORCN, OTX2, RAB3GAP1, GRIN2B, MPV17, GLI2, FREM2, TUBGCP6, TCTN3, KIF2A, KMT2D, CABP2, TTN, PRR12, COL18A1, FGFR1, AFF4, CREBBP, PAX6, TMEM67, NSF, KCNQ2, ANK3, MAB21L2, KANSL1, C2CD3, KERA, PUF60, FOXL2, EFTUD2, SLC12A5, CTNNB1, KDM6A, FANCD2, SLC44A4, LRP4, RAB3GAP2, ACY1, KAT6B, BRIP1, RAC1, SMC1A, HEXB, RERE, CFH, CHD7, FZD5, ACTB, BRCA2, PACS1, ABCD1, CRPPA

Column: iovs-65-3-25_s003.xlsx-Sheet1-MAC_Training_Genes; iovs-65-3-25_s005.xlsx-Sheet1-MAC-specific_rank_annotations_scores_for_various_gene_sets
Genes (122): PHGDH, PQBP1, RARB, FNBP4, ACTB, BMP4, TUBB, BCOR, PITX3, POMT1, NF1, CRYBA4, ERCC5, CHD7, SMO, PAX6, NAA10, INPP5E, KIF7, SNX3, EP300, SMG9, TFAP2A, MITF, POMT2, RAX, IGBP1, FOXL2, NHS, SALL4, CSPP1, SMOC1, ACTG1, HCCS, PAX2, TMX3, GLI2, ERCC2, VAX1, BMP7, COX7B, FOXC1, SMCHD1, TMEM216, FANCD2, RAB3GAP2, LRP5, TBC1D20, ERCC6, FKTN, GDF6, CRYAA, MKS1, RAB18, FRAS1, SALL1, RPGRIP1L, PXDN, CC2D2A, FAM111A, C12orf57, TCOF1, PDE6D, MAPRE2, SOX10, DOCK6, SEMA3E, FANCL, YAP1, PRSS56, FOXE3, ABCB6, GDF3, SIX3, FREM1, POMGNT1, RBP4, PTCH1, MFRP, TCTN2, B3GALNT2, SIX6, GJA1, CRIM1, ZEB2, CRPPA, SOX2, TMEM98, SLC25A24, KMT2D, KIF11, ATOH7, COL4A1, TMEM67, MAF, HDAC6, PORCN, MAB21L2, LRP2, TBC1D32, SHH, SALL2, HMGB3, SRD5A3, HHAT, DAG1, RAB3GAP1, NDP, ALX1, OTX2, RERE, ALDH1A3, CEP290, FKRP, FREM2, HMX1, NDUFB11, GJA8, STRA6, VSX2, OLFM2, IPO13

Column: iovs-65-3-25_s005.xlsx-Sheet1-Unnamed_6
Genes (10): LRP4, KIF2A, BRAT1, ANK3, SLC12A5, RP1L1, AFF4, THOC2, TCTN3, SKI

Column: iovs-65-3-25_s005.xlsx-Sheet1-Unnamed_9
Genes (33): IFT88, TBX1, SLC20A2, CITED2, DHCR24, ANKS6, NUP188, GDF1, MMP21, FOXC2, NTF3, MEGF8, B9D2, SMAD2, PDGFA, MED13, WT1, ZIC3, MAPKAPK5, ANKRD1, CFC1, ACVR2B, NODAL, DNAH5, TMEM260, CHTOP, TBX5, WBP11, PDZK1, RPGRIP1L, MYRF, BMPR2, CFAP53

Column: iovs-65-3-25_s005.xlsx-Sheet1-Unnamed_12
Genes (83): FLNA, MEF2C, SRPX2, KCNJ10, CACNA1H, RELN, SLC6A8, CNTNAP2, ZEB2, PRICKLE1, LGI1, HCN2, GJB2, SCN2A, CHRNA2, POLG, KCTD7, CASR, SLC25A22, STXBP1, ATP6AP2, SYP, GABRB3, SLC9A6, DHFR, PCDH19, PHF6, ADGRG1, EMX2, PNKP, KCNA1, GRIN2A, SLC9A9, SYN1, SLC1A3, ADGRV1, CHRNB2, PRNP, DCX, ATP1A2, SCN1A, ST3GAL5, TCF4, CLN8, GABRG2, D2HGDH, MECP2, PRICKLE2, CDKL5, KCNQ3, ARHGEF9, SCN9A, SCARB2, CHRNA3, TBC1D24, MAOA, SLC2A1, KCNMA1, PAFAH1B1, CHRNA4, KCNQ2, ARX, ATN1, CACNB4, EPM2A, CSTB, FOLR1, KCNJ11, ABCC8, PDYN, CLCN2, CACNA1A, ALDH7A1, STRADA, GABRA1, EFHC1, KCNJ3, KCNMB3, GABRD, NHLRC1, IL10, SCN1B, CHRNA7

Column: iovs-65-3-25_s005.xlsx-Sheet1-Unnamed_15
Genes (330): OR11L1, OR2A14, OR2AG2, OR5K1, OR51A7, OR2B11, OR2M7, OR2A5, OR6K3, OR51F1, OR6C4, OR5D14, OR5B17, OR4B1, OR1S2, OR10X1, OR2A4, OR2T29, OR51Q1, OR1B1, OR2M2, OR51L1, OR5AS1, OR6C76, OR2A12, OR1C1, OR4N2, OR51B2, OR1I1, OR1F1, OR2S2, OR1D2, OR6Q1, OR2L13, OR51A2, OR4C16, OR1G1, OR2J3, OR10Z1, OR52A5, OR2AE1, OR52R1, OR52B2, OR52E2, OR51G2, OR11H6, OR6V1, OR4A47, OR10H3, OR5D18, OR6C74, OR2Y1, OR1N2, OR5AP2, OR1Q1, OR5AK2, OR11H1, OR5P2, OR4M1, OR51G1, OR4S1, OR7A17, OR6B3, OR1E2, OR5C1, OR5M8, OR4M2, OR5AN1, OR2L8, OR10W1, OR13F1, OR56A3, OR4C11, OR6N2, OR51B6, OR13J1, OR1J4, OR2T8, OR4Q3, OR2T6, OR5H1, OR10C1, OR4K2, OR56A1, OR5M3, OR52D1, OR5J2, OR4C46, OR1A1, OR10K1, OR6N1, OR2A2, OR10R2, OR11G2, OR51A4, OR14I1, OR4D5, OR52K1, OR51E2, OR1N1, OR4P4, OR51I1, OR2C3, OR10AD1, OR4F15, OR2A25, OR2F1, OR5D13, OR5B21, OR5M1, OR13C5, OR4K15, OR4F5, OR6Y1, OR5K2, OR11H4, OR2T27, OR4C45, OR2G3, OR6C75, OR2T11, OR4A16, OR6K2, OR1L3, OR51V1, OR5K4, OR5P3, OR2T33, OR5M9, OR4C15, OR5AC2, OR52B4, OR51I2, OR10G7, OR2T3, OR10H4, OR11H12, OR52H1, OR4A15, OR1D4, OR2H2, OR10V1, OR4N5, OR5M10, OR4K1, OR4D1, OR2A7, OR5T3, OR2AT4, OR1L6, OR5B2, OR1J1, OR52I2, OR2T1, OR5T2, OR6M1, OR7A10, OR5M11, OR4C13, OR2D2, OR51M1, OR5AR1, OR4K5, OR1E1, OR2T4, OR2V2, OR56B4, OR7E24, OR6X1, OR1L4, OR2T10, OR2T5, OR52E6, OR2AK2, OR6F1, OR5H14, OR11H2, OR13A1, OR5H15, OR2H1, OR5H2, OR10H2, OR52J3, OR10G4, OR2W3, OR4F21, OR2F2, OR52E8, OR52N4, OR51F2, OR51E1, OR6C2, OR10T2, OR10A3, OR7D2, OR56A5, OR4A5, OR1D5, OR52W1, OR5L1, OR2G2, OR2M4, OR2D3, OR2W1, OR7C1, OR10P1, OR4K14, OR10A7, OR2J2, OR2B2, OR6B1, OR2T34, OR4E2, OR10G8, OR52K2, OR2B6, OR6C6, OR4D2, OR51B5, OR52N1, OR10A2, OR4C12, OR13C3, OR1J2, OR2Z1, OR13G1, OR5K3, OR1M1, OR6S1, OR52I1, OR11A1, OR4F6, OR6K6, OR51B4, OR7G1, OR12D2, OR3A3, OR2T35, OR1S1, OR10J5, OR6C70, OR51T1, OR10H5, OR3A1, OR10G2, OR2AG1, OR10G3, OR7D4, OR1L8, OR52E4, OR6C65, OR13C2, OR2G6, OR4L1, OR4C6, OR2T2, OR2L3, OR51S1, OR4C3, OR5D16, OR4X1, OR56B1, OR4F17, OR14C36, OR12D3, OR52A1, OR1A2, OR13C9, OR7C2, OR4K13, OR13C8, OR6C3, OR6P1, OR1L1, OR5W2, OR52N2, OR4D9, OR6A2, OR10AG1, OR4N4, OR13H1, OR52B6, OR52M1, OR10K2, OR3A2, OR2C1, OR56A4, OR4D11, OR13C4, OR5H6, OR5A2, OR5AU1, OR5B12, OR5I1, OR4D10, OR7G3, OR5B3, OR4D6, OR10S1, OR10Q1, OR4K17, OR13D1, OR52L1, OR2M5, OR5T1, OR5A1, OR52N5, OR51D1, OR10A5, OR10G9, OR6T1, OR6C68, OR6B2, OR14A16, OR10A4, OR2K2, OR2T12, OR2M3, OR7A5, OR7G2, OR10H1, OR5L2, OR6C1, OR10J1, OR2L2, OR5F1, OR4S2, OR10A6, OR4X2, OR1K1

Column: iovs-65-3-25_s006.xlsx-Sheet1-Unnamed_1
Genes (48): ZSWIM6, KCNQ2, MMACHC, OTX2, KIF2A, KANSL1, FOXL2, KDM6A, SMARCA4, MECP2, PAX6, PRR12, EFTUD2, PORCN, CREBBP, KAT6B, BRCA2, TUBA1A, MAB21L2, GLI2, MAGEL2, HEXB, PPP2R5D, RARB, SMC1A, RAB3GAP1, CNGB3, TMEM138, RAC1, CTNNB1, GJA1, GNPTAB, GRIN2B, PAX2, PACS1, NSF, ACTB, HAX1, NAA10, KAT6A, KMT2A, RAB3GAP2, BRIP1, RERE, KMT2D, PUF60, CHD7, ASXL1

Column: iovs-65-3-25_s006.xlsx-Sheet1-Unnamed_5
Genes (10): RBM8A, NKX2-1, PMS2, PTEN, EFTUD2, MYRF, MYH7, NAA15, DNAAF19, GLB1
